Paper: PMC3547961
Gene lists read by software from the paper's tables and supplementary files (Rummagene). Names were converted to human gene symbols, whatever the organism studied; row order is not kept.

Column: pone.0053897.s001.xlsx-Table_S1_-_Genetic_Details-Unnamed_1
Caption: independently associated with obesity [22] (r2 = 0.11). The 17 SNPs are described in **Table S1**  Details of the 17 SNPs used in genetic association analyses. (XLSX)  Click here for additional data file
Genes (16): GNPDA2, TFAP2B, NEGR1, BDNF, MTCH2, SLC9A6, KCTD15, NRXN3, SEC16B, ETV5, BCDIN3D, MC4R, TMEM18, SH2B1, FTO, LYPLAL1
